Paper: PMC9744227
Gene lists read by software from the paper's tables and supplementary files (Rummagene). Names were converted to human gene symbols, whatever the organism studied; row order is not kept.

Column: fvets-09-1063580.nxml--Unnamed_0
Caption: in a previous study (23). Primary antibodies used in this study are listed in **Table 1**  Primary antibodies used for immunohistochemistry and western blotting analysisMMP-2MMP-7MMP-9MMP-14TIMP-1TIMP-2
Genes (5): TIMP1 MMP14 MMP2 MMP7 MMP9
